Paper: PMC5442428 (part 1 of 3)
Gene lists read by software from the paper's tables and supplementary files (Rummagene). Names were converted to human gene symbols, whatever the organism studied; row order is not kept.

Column: onc2016427x16.xlsx-79_common_genes-Table_S4_Commonly_over-expressed_genes_0_25_log2_across_the_in_vivo_and_in_vitro_models_of_mTOR_inhibitor_resistance
Caption: Click here for additional data file
Genes (79): ZKSCAN1 KAZALD1 MAPT LEF1 AKAP1 ART3 METTL27 PI16 HIPK2 SYNGR1 CRACR2B FXYD6 CDKL3 JADE2 RNF170 CELF2 IVD PRKAA2 CDON XTBD1 ARHGAP6 ENPP2 CAPN5 FSTL3 KCNJ11 DTNA SLC11A2 TPM2 PODXL KDSR BACE1 GOLGA3 RBP1 SORBS2 EDIL3 TCF4 GNAO1 RPH3AL PTP4A3 CAMK2N1 ENC1 SARDH PTPRF POLM FAM120C SLC2A4 COL2A1 HHAT BCL11A SAMD14 NPEPL1 CDK18 NPR2 ADD2 THTPA SLA FMOD ZFTRAF1 CD37 GALNT15 F5 FOXQ1 GTF2IRD2 KLHL40 CEP68 SHROOM3 MYL1 SNED1 TBXAS1 NLE1 GSG1 OBSCN ITIH5 YPEL1 BAIAP2L1 DLX4 DNMT3A CCBE1 APOC2

Column: onc2016427x15.xlsx-Resistance_mutations-Unnamed_5
Caption: Click here for additional data file
Genes (99): IZUMO1R STEAP1 DPYSL4 NAT16 DNAH2 RHBDF2 SEL1L2 ACOT2 CDH23 PLCB1 TIPIN PCLO DNAJB4 DDB1 SVIL CHD3 PAX5 KLK1 L1CAM SETD4 PKD1 MROH2B BRINP2 TTC28 SGSH NRXN3 SPTAN1 CCNL1 SNCG TRIP10 TTC12 AGO2 SDHB MCM10 ADAMTSL2 SLC7A6 TRPA1 PKD1L1 PCED1A ASIC4 DOCK10 JMJD1C CEP192 POU6F2 PFKP PNPLA7 DNMBP C4BPA PCDHGA6 SNTB1 EFNA4 CD58 JAK2 EEF2 NFIB KAZN RPS8 HIP1 ITGAE ATP8A2 USP5 ZSCAN25 PRKG2 PWWP3B PARVG KIF2A ZMYM3 PRX ARHGEF11 HTR4 MUC16 SLC22A6 ASIC2 HSPG2 ELAC2 AKAP5 PAPOLG EPHA10 ARHGDIB SPATA2 GJB3 ATG16L1 MAP2K7 AGT RCAN1 NAV3 CBX5 MEF2D SYK TMEM70 PTPN14 CAMK2B AKAP6 NTM STIMATE-MUSTN1 TONSL FHDC1 SLC2A1 SLC16A6

Column: onc2016427x14.xlsx-sESC-Unnamed_1
Caption: Click here for additional data file
Genes (322): POLE2 CCNA2 PDIA4 NOP2 EXO1 UTP18 MYBL2 MRPL13 XRCC5 PA2G4 EIF4B KIF11 BANF1 RRM2 MSH2 ALDOC GNA14 MCM7 WDR77 CTNNA1 BAX NEK2 PLK1 PUS1 PDHA1 RUVBL2 TGIF2 MRPL37 NLN U2AF1 RFC3 IARS1 HMGB2 FDPS MCM2 GEMIN6 RCC2 HADH VRK1 BUB1 RRM1 PPM1G EIF6 SMC4 CLPP DARS2 BUB3 PRDX1 CDCA7 VBP1 ETFA GNPDA1 EIF4EBP1 TIMM8B CDKN3 BRIX1 APEX1 WBP11 MAD2L1 PHF5A WDHD1 RAB34 CSE1L TIMM13 KGD4 TCF7L1 ELOVL6 NDUFB10 TRIP6 KIF23 TIMM8A SNRNP40 PSMA5 HELLS PDCD2 CDK1 EMC8 EIF3A ATP5PF UBE2V2 EIF3K RPS23 LSM5 NIFK HSPA14 SLC25A5 RPA3 SNRPA1 MRPS30 RNPS1 CDCA5 BCAT1 LMNB1 NIP7 EXOSC7 MRPL12 SUMO1 NCAPD2 RPL13 LSM2 RPS5 NCAPH DPP3 NOP10 MRPS2 CCNF CDC6 PRMT3 CHEK1 RPS8 NONO SEPHS2 NUDCD2 PCNA NDUFS2 NCBP2 PSMD14 DNMT1 MCM5 POLR2F ACAD8 HNRNPA1 SLC16A1 PSMB5 ADH5 MRPS17 CDCA3 MTHFD2 NDUFAB1 CSRP2 RPL10A HNRNPL COQ3 GSPT2 HMGN5 EIF3L POLD1 RPL22 BTF3 COX5B MRTO4 HAUS1 CCND2 TP53 PRPS1 MRPL11 SMC2 RPL27A PLK4 CHAF1A TIMM44 NIPSNAP1 PSMB6 CBX3 YY1 BLM CKAP2 NASP NHP2 ANP32E CTSC PRIM2 E2F3 SDHC EEF1E1 ZNF22 GTSE1 RAD18 CDKN1C MYC HSPA9 PABPC1 PPP4C TEAD2 MRPS28 FARSA PRMT1 G3BP1 PIPOX CDCA8 EIF4A1 THOC3 TRIP13 PSME3 ZIC3 XPO1 CKS2 MTF2 AURKB GLO1 TOP2A FH NUCLEOLIN MCM4 ALDH7A1 SDHD SET RUVBL1 DEK DTL DAP3 SERPINH1 MRPS18B CDC20 EBNA1BP2 PDPN AURKA PHB1 UQCRH CISD1 SLC2A1 RPP40 SNX5 FGFR1 STIP1 MRPL39 ABCB7 SQLE CDC34 ECHS1 CRABP2 HAT1 DTYMK TTK MID1IP1 DHX9 PSMA7 LSM4 TERF1 TCF19 ATP5PO ERP29 PARP1 SPAG5 CDK4 SS18 OTX2 TGIF1 SNRPD1 CCNB2 CCND1 PROM1 PHC1 TIMCC RACGAP1 RPA2 CDC7 HSPE1 ERCC6L MRPL15 ADSL CYCS CKS1B LYPLA1 DBF4 KIF4A POLR3K KRAS NDUFA11 HNRNPAB LSM10 RPS3 NAP1L1 YAP1 NDUFA9 NME4 EIF2S2 GJA1 SNRPA STOML2 CCNC RCN2 DLAT NUP107 KIF22 CCT5 PRIM1 SINHCAF NT5DC2 NDUFB8 JPT1 GART GNL3 MAPK13 HNRNPK RPS19 NDC80 NUSAP1 TMEFF1 UBE2G1 POP7 UQCR11 KPNA6 EIF2S3 DDX18 UGDH NTHL1 BIRC5 MRPL4 DLGAP5 HDAC1 MRPL16 IPO9 SOX2 ENO1 RAD23B AMOTL2 GLDC EEF2 TCOF1 CHEK2 BUB1B NDUFB7 GMNN SSB EIF3I WEE1 MCM3 RPS27 FBL KIF20A RPS16

Column: onc2016427x14.xlsx-sMRS-Unnamed_1; onc2016427x13.xlsx-Stem_cell-like_signatures-Unnamed_12
Caption: Click here for additional data file
Genes (99): CBFB ELF5 MLXIP HIF1A TAF2 DEK SOX10 SUPT5H SPIB ETV6 FOXM1 ETV7 SSRP1 HTATIP2 DMRT1 MSL3 WDHD1 GTF3C2 PAX6 HDAC2 KLF11 HMGA1 DR1 ATF4 FOXC1 EN1 CEBPG TCF7L1 MYBL2 TFAP2C EED SAP30 KDM1A NMI NFIB EZH2 HSF1 PNRC1 TGIF2 RUNX3 HMGB3 TFDP2 BCL11B TCF20 NFE2L3 CEBPB E2F8 POLR1E NFKBIE FOXG1 IRF1 MYC YBX1 ILF3 MAFG E2F3 MED8 ELF4 E2F1 SOX11 GATAD2A TFDP1 BCL11A TBX19 ID4 TLE1 GTF2H4 CREB3L2 PLAGL2 HIVEP1 VGLL1 MYBBP1A WWTR1 HMGB2 ZIC1 TFCP2L1 ZBTB5 VGLL4 SIX3 TEAD4 SMARCA4 KLF5 MDFI TRIP13 STAT1 MYBL1 RBL1 SRF NSD2 NFIL3 YEATS2 LMO4 FOXK2 CALR SOX4 GATA6 RELB ILF2 TBPL1

Column: onc2016427x14.xlsx-sMYC-Unnamed_1
Caption: Click here for additional data file
Genes (328): RAF1 HSPA14 DBR1 DHX9 RAB34 CBX5 BRD8 CCND1 RPL37 TARBP2 SNRPE DBT BCLAF1 PLOD3 CACYBP TM9SF4 EBNA1BP2 ARMC8 RPS3 ZBTB37 MAF1 SOD1 KCTD9 BLM AMH PPCS RACK1 SF3A2 TRMT10A POLH ARFRP1 PSME3 HDLBP RPL32 SLBP SLC16A1 RPL7 BIRC2 SUPV3L1 SLC7A6 LSM2 LMLN MCM4 DDX5 TOMM20 COX8A TAF15 MUTYH ZNHIT1 MRPL50 PAICS RPLP2 SEH1L CSNK2A1 DDB1 PLK4 MSH4 DARS1 MRPS28 GMFB RPL28 ELK4 NUTF2 XRN2 FCHSD2 ATAD3A DDX31 SF3A1 HELLS JUNB MUS81 MTHFD1L SCAMP4 SUMF1 MAP3K12 TRIM8 ATP5MC2 TIMM9 UBE2I WEE1 PSAT1 RNF41 ANP32B LRSAM1 ZMYND12 AASDHPPT NDUFS1 PCBP1 CHCHD1 COX5A HMGA1 ILF3 FNBP4 VPS16 RPL23 KCNK5 IMP4 PMF1 IFRD1 EWSR1 GTF3C4 ERH PNPLA2 ADHFE1 PLEKHJ1 RPS27L SPHK2 POLR3B EIF2S2 ANAPC10 PIDD1 DERL2 TACC3 TRAPPC4 MCM6 UBQLN4 NT5C3A MRPL12 AKT1S1 ATP5F1C MRPL17 FASTKD4 HSPE1 GNAS DTL DLST ENO3 PFN1 RPS11 AURKB PPP1R7 MRPL18 MIS12 KBTBD3 ELP1 KIN TBC1D17 ADH5 NOLC1 SLC33A1 UTP4 RRM2 AAAS MRPL49 PRKAB1 STC2 DYNC2I2 CCT3 TIAL1 EEF1A1 PPID SNRPA1 PTBP1 SMARCAD1 PASK NDUFS6 RPLP1 MRPS30 CCNI CNIH4 TCP1 POP7 SRSF1 PIGW DDX17 CLNS1A TAF12 JMJD6 NPM1 RTCA SARS2 FN1 TOPORS TNPO3 EIF4A2 RAD1 PRDX1 NACA STX12 RPS14 CRAT ATF4 SLC5A5 MTHFD1 RAB25 CLPP ATP5IF1 LRRC40 TRNT1 KIF20A CETN3 PTPA SLC6A9 KLF16 RNMT SUZ12 CCT8 ATP6V1F PRPF19 ZNHIT2 RPL14 RPS27A SLC25A10 HMMR RANBP2 LMAN2 B3GNT7 SNRPA MRPL57 NDOR1 SS18 ATP5F1E RPS24 DDX54 FUBP1 SF3B3 RPL35A LNPEP CFL1 ABCB8 SNX5 SOS1 HSD17B12 CANX EPRS1 NFYC TRAPPC6B NFKBIL1 MAT2B RGS14 PLA2G6 SP1 ABCE1 LUC7L CCT7 BABAM2 EEF2 MMAA COG4 IPMK RPL18 EXOSC1 RAD50 ADPGK CCT4 AGPAT5 RPL23A NDUFA13 IARS1 PRPF38B SLC3A2 NMD3 NEK8 IPO7 AHI1 POGLUT2 RPL3 RANBP1 CBX3 INCENP GDF9 HSPD1 PPP1R15B RPS13 BIVM DPH3 LDHA MMP14 PPAN NVL ALAD PNN SAMD10 CDK4 OSGEP CSTF1 RDH10 TRIP13 RPS25 ADSL RRS1 ATAD2 ZCCHC7 ZFP36L2 ARV1 GNPAT ST13 LAPTM4A RBKS KIFC1 ZDHHC16 EIF5A TOE1 SGO2 PRKDC ATIC MRPL36 CNOT4 XPO5 NUP50 SLC9A8 RPS19 TNFAIP1 MYO1G ATF7 TUBA3C TCEA1 S100A13 NFE2L1 DNAJC8 CDT1 NUCLEOLIN AMD1 MAN1B1 THRAP3 MRPS12 EEF1B2 MCM5 CSDE1 ANKRD10 QTRT2 DNAJB4 G3BP1 UNG ESPL1 SESN2 RCC1L RLBP1

Column: onc2016427x13.xlsx-Stem_cell-like_signatures-Unnamed_1
Caption: Click here for additional data file
Genes (40): CRIPTO TXLNG ORC1 AEN EPHA1 WSCD1 RRP9 CHEK2 PRKD3 MYBL2 PWP2 ZIC3 GDF3 DNMT3A CLDN6 NCAPH PRDM14 ORC2 LIN28A HESX1 ERCC6L HELLS CYP26A1 GOLGA7 MCM10 SLC5A6 CDC25A DSCC1 DTYMK LPAR4 NANOG DBNDD1 GPR19 EPHX3 VRTN POU5F1 L1TD1 GJC1 RBM4 ETV4

Column: onc2016427x13.xlsx-Stem_cell-like_signatures-Unnamed_2
Caption: Click here for additional data file
Genes (972): CYB5B ANKRD1 SF3B1 SC5D NAA30 POU2F1 ERBB2 H2AC18 STRN TMEM63A SPART CEPT1 NFE2L3 NME7 UBC COX6A1 GPN1 MMP2 KLHL18 ACTR1A ABCF2 WBP1L FEM1A SKIL FOXN3 RBM7 SGMS1 E2F3 GSK3A AQP2 THAP1 SALL1 HMGN4 CDC123 PBDC1 ZIC3 TIMM23 SFRP2 AMOTL1 CAV1 WDR20 PSMA1 HESX1 NOL6 DDX20 BNIP1 KLHL5 FGFR2 DDA1 RBM14 ERCC1 CFAP68 PARP8 DMXL1 ZSCAN32 TMEM245 UNC5D RAP1A NANOG EPHA1 THAP8 SNX1 TMSB10 SCAF4 LCMT2 WBP11 APH1A MARVELD2 ENPP2 PTPN1 AMIGO2 MTMR1 HEXIM2 HNRNPUL1 PIGL NSD3 NUSAP1 GAS2L1 EIF4ENIF1 MINDY2 UBQLN4 SNRPA METTL8 PIH1D1 FXYD5 SUFU MAPDA UQCR10 LARGE1 LRAT UFD1 JUN CDC7 PBX1 SLC44A1 SLC36A4 RAB17 PPP2R1B CYP2R1 ZNF331 CXADR KHDRBS1 IRX2 TLCD1 SLIRP RABL3 HIGD2A EMC7 MRE11 ZNF226 SDC4 NFAT5 DHX38 CSTF1 ACAT2 TMT1A MLLT10 IGDCC4 NCAPD2 MMP9 SPAG9 SAV1 PSMC2 RNF31 SLC7A5 TERF1 HEY2 RGS10 BZW2 MED12 MLH1 CACHD1 MEF2A TRIM24 ING1 RAD23A CNN3 TMEM43 COMMD7 SRSF4 FBXO31 COL4A5 RIC8B GTPBP3 FXR1 PRPF39 COL7A1 EIF2AK3 CLIC4 ANO8 RBM22 CDK16 KIF26A H4C3 SET TCEANC2 RRS1 FANCA ANKRD49 DNAJB14 NDUFS2 APOM PCBP1 DDX17 LRP2 USP10 H2BC5 KATNBL1 SEMA4F FHIT MSC ACTR1B DDX5 SUMO1 CS TFPT FOXO3 NDUFAF7 PRDM14 GOLGA4 NUP54 AKIRIN2 RNF121 TIAM1 PHTF2 CLIC1 EXOSC5 HMG20A OTUD7B RAB3GAP2 GGA1 VIPAS39 TAL1 RBBP4 MYO3A IL1RAPL1 EIF4B ABCB7 ATF4 GART DPYSL3 TXNDC5 TLE2 KRT18 USP44 DPAGT1 MRPL37 RUMY2 PSMB5 COMMD3 DKK1 UBE2S OXA1L DUSP12 EIF2A KIAA1217 PHF23 ANGPT1 BMP2 NUCKS1 GJA1 DNM2 COL4A6 WDCP ATP5PB FZD8 UBALD2 CRYZ CA4 SGK1 CDK6 RAB15 SCAF1 NAP1L2 ZNF516 FGFR1 KCTD2 GNG10 UBE2T SMARCAD1 GNA13 PDCL PCLAF C1orf21 RPS13 PDHB TYW3 ACADM SERPINA1 POLL SPIRE2 PIPOX MPV17L2 SON CISD1 RAB38 NEMF ACOT8 ATAD2 DPCD FAM131B WDR62 RSRC2 TCERG1 AHSA1 HCFC1R1 SERPINH1 ASXL1 CHST4 COL12A1 RBPMS FAM124A IDH3A RBM4 AASDH VRTN DDX23 MAN2C1 PITX2 DPH6 SPARC DYM TAF4B ROMO1 ELP6 OSGEP KHSRP PSME3IP1 GPC4 LEFTY2 ARMC6 MOV10 VOPP1 AP3B1 PICALM GNPTAB GLA CDK17 MAT2B ZNF185 LRRC49 ABHD11 VRK2 ZNF174 ZNRF2 ATG13 PEX1 CITED2 SCNM1 FAXDC2 NSUN3 ZNF473 TMEM87A SNRPE SALL3 DIDO1 RPL21 GTF2E1 CSNK1E IFT52 TRIP4 HSPA5 OIP5 ERH NAALAD2 SFRP1 TRPC4AP SAT2 UFM1 EPS15L1 ADD3 JUP TRIP10 SPRY1 CAAP1 KIF15 CNOT8 TBL1X BLCAP SS18L2 GYPC PTPN2 ANP32A PEX2 C12orf60 TMEM59 HAS2 HNRNPH2 RBFOX2 MRPL27 SEC24A ALG9 HOXB5 PWP1 LMCD1 S100A11 WDTC1 IER5L EPM2AIP1 PSMB4 ISOC2 CACNA2D1 ACSL4 RASGRF2 CCDC93 ORC6 HELLS TBCC GATAD1 SUGP2 TMEM205 BAG6 COA8 ZNF701 NOP16 ALCAM MBOAT2 INF2 WDHD1 CARS2 HECTD2 RUNX1T1 PKIB JADE1 HNRNPA2B1 IGFBP3 DLGAP5 ZNF202 RBP1 BCL9 GTF3C4 EIF4G2 OSR1 LAMA4 SMIM3 SFI1 RIF1 BCKDHA PSEN2 UBR5 EXOC4 TNFRSF12A SMG5 TMEM108 ICMT GDE1 SEC22B PSMD14 C20orf96 DSCC1 NMT1 NDUFA13 MKKS SORBS1 B3GALT4 ZNF684 PGAP3 SERP1 ANKMY2 PLEKHG3 PPIL3 GDF3 IGF2BP3 DCLRE1C SLC4A1AP NAA38 HMBOX1 MKRN1 CNBP CCN1 ECPAS GLUD1 NEBL NMU FDPS HNRNPA1 CALD1 ACTMAP TCEAL8 SPRED1 ING4 CBX3 ZNF112 PIP4P1 RAI1 SULF1 ZIC2 BCL9L ATP11C TTF2 LIN37 PKMYT1 CFAP298 ALKBH1 CRIPTO CEP20 DRAM2 ZIK1 EEF1E1 KPNA3 ISCU ARF4 OAZ2 TSC22D2 SSBP2 ST3GAL2 RPL17 ZNF300 ID2 CCT6B CIAO2A MICB MAP1LC3B SLC40A1 SHLD2 SASH1 DARS2 CCDC174 NPAS2 WWC3 CLMP LRRN1 KNTC1 OBI1 EIPR1 DDX49 ATP6V1A EMC9 CFL1 FANCL RAB5B ASAH1 ODF2L SLC49A4 B4GALT6 BMP7 TCAF1 KANK1 PSENEN CDC14B PCNA FZD10 DHRS3 UBALD1 RANBP10 RAB25 TMEM135 ZIC1 LYPD1 APOB CEBPZ FBXW11 FOXO1 ZNF551 PRPF38A RPRD1A SALL2 CHCHD5 SKA2 HAPSTR1 FUS HSPA4 GTF2H2 PKIG LARP7 RBM39 VAPB NADSYN1 DNAJC2 GLIPR2 TCF20 GRPEL2 FKBP1B KCTD15 RPS26 PNMA1 ZFP36L1 COTL1 MCTS1 RNF2 LEFTY1 USP7 RPS3A CAND1 DNAAF9 DCTN5 BCAT1 GALK2 FRAT2 MOB3B DCAF11 CNN2 ARID1B P4HA1 ZNF281 PEA15 FOXJ2 RPLP1 KATNB1 MZT2A RESF1 VPS35 SMDT1 RPP25 ID1 TTF1 GBF1 AURKA SCG5 IGFLR1 PARG PALB2 PPP2R5C COPE CYLD ENTPD1 NOC3L ARMCX1 MDH1 OTUB1 UBE2W TNPO1 MAPK14 ADAR KRR1 STK36 OSBPL1A HSPBAP1 PERP CEP95 VWA5A ZNF398 DHDDS APEX2 AKIRIN1 NBR1 H2AX RPS27A OBSL1 ILF3 IFI16 CLN3 AP1G1 GATA6 AP2A1 MAP3K12 URM1 SLC1A1 ABHD2 TBL1XR1 F11R CAVIN3 ARHGAP1 EXOSC9 FZD7 CDC16 BCLAF1 CLDN6 SNUPN LSM3 MORF4L2 RRN3 APOA2 NVL PREPL INPP4A HHEX GSPT2 STK11IP PPP2R1A PHF8 CER1 NDUFB3 HBP1 TBC1D10B TBK1 PRCP IWS1 DNAJC9 RARB EXPH5 LEPROTL1 PRPF19 MUS81 SERINC3 DDX39A TRIM16 WDR36 PLEKHA3 KIAA1143 DDX18 MTFR2 CCN2 YAP1 DESI2 TRAF7 ACO2 CBX5 CIBAR1 DNAJC16 NSMCE3 SMAD3 GSTT2 TMEM60 CALR EOMES ZNF217 DCUN1D5 RNF25 MORF4L1 DPYSL2 UBE2D3 ORC1 USP16 VCPKMT DDX41 GPC6 VPS52 TAF12 CDS2 CSTF3 GRK3 UXS1 BUB3 EIF3D UTP14A ILF2 MPDZ RNF24 B2M SP2 AJUBA CCDC12 PODXL USP3 ETNK1 GXYLT1 PTN DTNA GOLIM4 RYR3 CASP9 TOP2A TMEM109 FERMT1 DPM1 JOSD1 MSL3 FZD2 SLC7A11 RETREG3 IFT27 DUSP6 ZNF770 FGF2 CYP1B1 TSPAN6 LHPP LSM5 MAP3K11 WDR6 TLE3 SARAF SECISBP2 EHD4 GNAI1 ARHGAP11A ANP32B CDYL SUPT7L TMEM123 GLG1 PAPSS2 NIF3L1 DHCR7 ITGB1 FAM20C ZC2HC1A KLF7 YJU2 BSCL2 GANC TALDO1 GSTCD ASCC2 BRK1 MRAP2 SLC39A9 ZNF664 MCC ELL2 KDM2A DVL2 FARSA HSD17B12 CDH1 OGA DCAKD SUPT4H1 TMEM208 MED23 RAD54B LRFN3 IGFBP2 PMEL BAG5 JPT1 UIMC1 TMED10 MSH2 MED25 RASL11B LRIG3 TIMP4 KLHL4 CDC45 TSC22D1 NT5C2 STXBP2 SLX1B PHGDH LRP3 TUBG1 FEM1C TTC31 TIA1 GORASP2 AVL9 IQCK ZCRB1 PSMD9 TCF7L1 SEMA3C ARF3 CDC42EP4 TPX2 DNAJC8 DCX CAPZA2 NUDT5 GPR108 NEDD4L TMEM160 TFB2M EXTL2 PPP1R16B CDH2 CABLES1 NOLC1 COG7 PPFIBP1 TARBP2 SOX2 TXNRD1 C1orf54 TOMM40L APLP2 PPP2R3A TNRC6A REST ZSCAN10 POU4F1 UBP1 SSBP3 KDR SELENOP SGK3 THBS2 CA2 RPL32 VRK3 CNTNAP3 POLR3G ARID5B MICA SNRNP70 CELF2 ZEB2 BUB1B CACNA1A NFS1 PPP1R2 CALB1 RSPRY1 NIP7 ATG4C SFT2D3 FBLN1 RIPK1 SCNN1A SIN3B DCAF13 PRSS8 RFX1 ZCCHC3 CKS2 RANGAP1 SCGB3A2 ARIH1 TRIM22 PNISR EXD2 GTPBP1 AK3 LARS1 ATP5IF1 CHD2 ZNF286A WDR81 CFAP36 LINGO1 XAB2 CTSV SMIM7 VIM ALKBH7 WARS1 STC1 PLIN2 OLFML3 GRHL2 H2AC25 CNMD FEZ1 CPT1A PLPP1 ZFAND6 R3HDM1 POLR1A ABRACL ADO BAMBI POLR3D PSMB1 VLDLR NODAL PIM2 ANXA1 SLC30A7 KDELR3 TCF7L2 VCAN PRORP TIAL1 KLF5 MAPK8 ZNF521 PDPN AP1S2 UBAP2 PRNP AXIN2 H2AJ CYP2S1 RAB5A KDM3A KIF9 SF3B5 DDIAS MTM1 FANCF PRPF31 EGLN3 DTX2 TMEM170A PRR11 ZFP42 H2AZ1 STAT3 CCT7 TBP GRIPAP1 ASB1 ATP6V1G1 TDRP SEC22C EIF3F WDR77 MYEF2 SLAIN2 NKTR HLTF RASA1 WEE1 PIK3R2 RPS18 PPP2R3C MOBP SNRPN SENP2 EHBP1 TNC SART3 GNG12 PCNX3 ROR1 EEF2 PTCD3 ENSA KCNN2 POU5F1 CALM2 JARID2 DPPA4 INO80C CDK14 CETN3 TMEM259 FBXL14 KAT6A INTS12 NCOR1

Column: onc2016427x13.xlsx-Stem_cell-like_signatures-Unnamed_3
Caption: Click here for additional data file
Genes (285): RAD54B AUH MAP3K3 PLAA GATA6 SOX2 TRIM22 SPRED1 MCC SGMS1 NAA30 DDX31 DPH6 RIF1 SMIM3 CA4 GLDC PRPF31 CACNA2D1 CDC123 TGIF2 IER5L ENPP2 YJU2 GPS1 B3GALT4 MSC URM1 WDR20 TSC22D1 PHGDH OBSL1 POU5F1 CCN2 ELAVL2 RAD51C SMG5 STAT3 RIC8B SKA2 ACD NEFM SLIRP CABLES1 TNC LINGO1 ZFP36L1 GNPTAB SUPT7L KLF7 IRX2 COL12A1 HMG20A LEFTY2 PRKRIP1 FEZ1 TCF7L1 ORC1 REST ZIC2 RPS18 TRIM24 OLFML3 TALDO1 SFXN1 USP7 GJA1 SFRP1 ARPC5 MEIS2 CDK14 FGFR2 PNISR LRFN3 SLC4A1AP UBR5 SFRP2 KAT6A SORBS1 TIMM23 HHEX NUDT5 GPC3 NEBL RFNG TBL1XR1 DUSP6 NPLOC4 RASGRF2 KIF15 WDR36 KATNBL1 KIFBP DTNA H2BC21 MAN2C1 CDC50A EPHA1 WEE1 DHDDS PPP2R1B KLF5 MED11 ATP6V1D PIP5K1C CDH1 RPS3A EOMES MED12 TJP3 PDCL KDR PCLAF LRAT ABTB2 UFM1 CAPZA2 AASDH SRSF4 ZIC1 ANKHD1 CPT1A ATAD2 ENTPD1 PPP2R3A MMP2 ANKRD1 PRPF38A PARD3 THBS2 TXN2 ICMT TCF12 GAS1 FOXO1 CRIPTO DNAJC9 TLE3 ZIC3 NEFL ZEB2 USP44 SET ID2 LSG1 SOX17 BUB1B CBY1 JADE1 GAP43 JARID2 JPT1 PAK1 MYEF2 ROR1 HMGB2 TCF4 ANO8 DPPA4 ALKBH1 PRPS1 FGF2 JUND EIF2S1 WDFY3 TMEM170A DBR1 HAS2 AMIGO2 GRID2 KLHL4 SKIL PSMA3 TAL1 MTM1 SULF1 GTPBP1 COMMD3 NCBP1 ARMCX5 NAALAD2 FBXW11 MLLT10 GNG10 WDR70 SPAG9 BLCAP LRRN1 SALL1 TRIP4 KIAA1143 KANK1 BMP7 BUB3 SNRPN IL1RAPL1 PARG CDC7 ADD3 CDYL TAF12 BAMBI FZD10 HESX1 DUSP12 POLR3G TRPS1 LARGE1 RAB5A PTPN2 TCF20 INF2 TRA2A ARID1B LHPP CDC14B SMARCAD1 OSR1 GRHL2 DPYSL2 PIPOX IFI16 KCNN2 PBDC1 MAGED2 OGA MKRN1 FUS ZKSCAN5 VPS52 COMMD7 KCNMB4 KDM3A LAMA4 CHST5 SLC44A1 SSBP2 FRAT2 RDH10 TFPT RPL32 ZMPSTE24 UBE2D3 RESF1 FGFR1 RBM22 DHRS3 H2AJ GTPBP3 JOSD1 PRDM14 MRPL13 TSTD2 JUP CAVIN3 GTF3C4 ZDHHC6 OBI1 COA8 DKK1 NUCKS1 ZHX2 CDK17 TNRC6A PRR11 HOXB5 GADD45G TBC1D22B ATP6V1G1 CNTNAP3 FICD KLHL5 TOP2A PLPP1 NFE2L3 EXOSC9 SNX5 DPYSL3 STMN2 CA2 BAG5 NR2F2 PHF8 RNF24 NANOG

Column: onc2016427x13.xlsx-Stem_cell-like_signatures-Unnamed_4
Caption: Click here for additional data file
Genes (720): BUB3 GRK3 TRPC4AP OGT SAT1 NEBL JPT1 ARL4D PRORP EGLN3 ZNF140 TMEM170A ACO2 FIP1L1 GDAP1 ARMC6 AJUBA MCTS1 MORF4L2 PIPOX CFAP20 HMBOX1 KLHL5 PIK3R3 DPP3 ARID4B CYB5R2 PPM1B ANKHD1 LSG1 MOBP CALM2 OXA1L ORC1 CER1 APEX1 JUP KATNBL1 OARD1 RAB25 SP2 TCF7L1 USP25 ADGRL1 GADD45G SF3B5 RIC8B DUSP6 ANKRD1 PPP1R2 RESF1 PRDX1 E2F3 AUH PCSK5 CACNA2D1 SGMS1 USP44 NKIRAS1 GNG10 PARG FEZ1 VPS35 ZCCHC14 DPAGT1 LASP1 DHDDS ACIN1 FZD10 MSC CDH3 RAD23A ZNF664 PHF23 ROR1 KCNN2 CDC14B BDH2 FGFR2 NAALAD2 PGAP3 MRPS27 ATF3 TUBB TNFAIP2 HIKESHI ANO8 RASA1 CDK14 DDX17 KCNMB4 TALDO1 CAVIN3 RMI1 TMEM245 IGF2BP3 STAT3 HLTF ING4 FOXN3 ILF2 FICD TIMM8B OIP5 TCAF1 PAK1 SC5D MED12 GNA13 BTF3L4 OSBPL1A RCOR3 SLC7A5 TMSB10 IER5L DNAJC16 COPS7A AP5M1 MINDY2 SLC44A1 LOXL2 SPCS2 ZNF281 SNRPD3 PRR11 FOXJ2 CPT1A FBXL14 RGS10 OSGEP PHAX ERRFI1 SOX2 SH3GL3 ZIC2 IFI16 KLF5 KIFBP SMAD3 BAMBI GBF1 BCLAF1 SMG7 KIAA0319L XAB2 AP2A1 CEP89 NUSAP1 PRNP HIF1AN WDFY2 UBR1 EXOSC5 HDAC9 BTG1 ARF4 GNAI1 PPP1R15A H2AC25 RPL15 DSCC1 AKIRIN1 MED25 MOSPD3 TRIM24 ZNF646 POLR3E TIA1 BCL9 PIP5K1C MRPS31 TJP3 SUSD6 ETHE1 ZNF335 SPAG9 EOMES C1orf174 KIF2C PHF8 ENPP2 RBM23 PITX2 SEMA6A HNRNPC TBC1D10B TSC22D1 MAST1 LRFN3 HESX1 GXYLT1 PRKAR1A PPP2R3C ZNF770 ANP32B SENP2 PLEKHG3 NDUFB5 MRPS18B EMC9 ZNF428 SNAPC1 PSMG2 KDR HMOX1 MAT2B TDRP ABTB2 GNPTAB NEDD4L UIMC1 EAPP HNRNPA2B1 NDUFA11 C1orf21 NCBP1 ARHGAP11A HBP1 STC1 MYNN RPLP1 MED17 PER2 ARID1B TRIR MAP3K11 TXNDC12 NUP160 AP3B1 TPM3 NANOG HNRNPA1 RAB3GAP2 RASL11B RBM39 BUB1B APP UBE2T JADE1 SDE2 HNRNPL SCAF4 NOC3L SERPINA1 NIT1 AKIRIN2 TRIM16 POLE3 NAA38 RPS3A CACNA1A FBXO16 CBY1 POLR3G FOXP1 UBE2W UGT8 SAP30 KPNA3 USP49 OAZ2 USP7 DCAKD CEP41 ZIC1 KNTC1 ZNF701 CDYL RAB4B NME7 LRAT CIAO2A PCNX3 PRKRIP1 AVEN SAV1 TXNRD1 RIF1 TRA2A MRPL47 TIMM23 COMMD7 ARID5B H3-3B ANP32A TLE1 ZNF217 EXOC5 SRSF4 PRPF19 RRS1 CREB3L4 CALR WBP11 CDK6 ERBB2 GUCD1 VASH2 GET3 FZD1 KIAA1143 USO1 GSK3A TEAD2 SINHCAF CCDC93 PRDM14 ARRDC3 RPS18 ATP5PB FGF2 INO80C KIF15 VCPKMT LEFTY2 RNF24 IRX2 CA2 GRHL2 DPH6 EXOSC9 SGTA YJU2 TAF12 ZCRB1 DPPA4 COA7 UFM1 CRIPTO DUSP12 PLIN2 KIF26A PTPN3 DDA1 ZIK1 WDR36 RRN3 HNRNPUL1 KDM3A CXCL5 MAN2C1 NUFIP2 NOL6 ZNF331 SALL1 SFRP2 H2AX AQP2 TSTD2 FTL BMP7 TLE3 NCDN BCAT1 ALDH7A1 ILF3 AGO2 PRSS8 ZNF668 RANBP10 PTN PLEKHA3 FAXDC2 ACOX1 TNC MRPS23 SLC38A2 HEPH RPS29 MAPRE2 PPP2R3A WDR77 DIDO1 PWP1 ZNF516 PPP2R1A CDC45 ATAD2 LINGO1 XRRA1 ZFYVE19 EIF4G2 REST TIMM9 UBE2C WDR81 EPM2AIP1 FANCF HMG20A GRK6 KANK1 CAPRIN1 MPND SCAF1 DARS2 SPRED1 POU5F1 NKTR SNRPA ST3GAL2 GSPT2 IGFBP2 OLFML3 URM1 RBM22 RAD54B CEP95 ALCAM COPB1 SET KAT6A FBXW11 ABCF2 MORF4L1 H2BC21 RPL9 DIAPH3 PAXBP1 SSR4 PPP1R10 EEF2 NIP7 ECPAS ACTMAP KIF20B MUS81 CAPZA2 FUS PPP2R5C SMIM3 ZEB2 GGA1 DTNA RETREG3 DDX21 CSNK1E RTN2 ZNF300 DDX39A CCN2 ABLIM1 PGM2L1 RDH11 HHEX AAMDC LEFTY1 PSMB1 ZNF286A HDAC2 SORT1 PRPSAP1 SLC3A2 UBQLN4 SCNM1 NOTCH1 DNAJC2 ATF4 CCND1 EPHA1 UBR5 EGR3 PNMA1 NSD3 TUBG1 ENSA EIF3F TCF7L2 ACOT8 NBR1 SCNN1A UBALD2 COL12A1 IWS1 CDC7 ZC4H2 MKKS TNRC6A SDHD DNAAF9 ELP6 RAB15 UBE2D3 TAF15 H2AC18 TRIT1 HSP90B1 ATP6V1G1 ARFGEF1 ARF3 H4C3 ORC6 C12orf60 MTSS1 PLPP5 RASGRF2 DPYSL3 NFE2L3 VRTN INHBA LARP7 PRCC SKA2 MDC1 SSBP3 LHPP FZD7 RAB5A HAS2 TMEM108 TBL1XR1 NUDT4 RIPK1 RPS26 CABLES1 AKT1S1 MEX3C MRPS11 ZNF677 MTF2 ZIC3 OGA CLP1 SASH1 DKK1 SFPQ TTF2 MLH1 NAA30 AMOTL1 PRPF38A COMMD3 DVL2 GPC6 CCN1 RNF14 TIMP4 TAL1 MLLT10 HELLS SFXN1 LSM4 SLC7A11 LAMA4 ODF2L MRPL15 TRIM22 RDH10 IDH3G DNM2 DHX38 SNRPN CISD1 BCKDHA FOXO1 FBXO11 UBC VIM C20orf96 ACTR1A PIN4 B4GALT6 TCF20 FANCC POLDIP3 ADAR LRP2 BMP2 FBXL19 RSRC2 RAB17 SPIRE1 SCG3 MAP3K12 TIPIN TOP2A MAGED2 NSUN3 CETN3 CNOT8 C14orf119 FXYD5 ZCCHC3 FZD2 CBX3 CFL1 DPYSL2 TARBP2 SULF1 PNISR ABCB7 TMEM123 RNF31 LRRN1 NUCKS1 PCF11 VWA5A NDUFA2 FAM124A IK PUM1 JARID2 GTPBP3 RSF1 TBP SNX1 THBS2 NDUFB8 RPL36A HEXIM2 HSP90AB1 VAT1 CDC42BPA ADD3 TMEM63A LYPD1 UFD1 PPP1R11 DCAF11 FAM76B PPP2R1B STAP2 H2AJ LSM3 CDK17 CDK12 VASP HECTD2 CA4 SGK3 HSPA13 NEMF SLC39A1 LARGE1 FZD3 PTPN2 CLN3 TIAL1 NMU MSL3 SUGP2 LAMTOR2 B3GALT4 HNRNPK FEM1A CTH ID1 AK3 TMEM109 EXPH5 SDCCAG8 PCBP1 RFX1 FAM168A FARSA RPL30 GJA1 RPL7 VPS52 ELAVL2 SMARCAD1 GRID2 AASDH DGLUCY DDX5 UBP1 TBC1D17 GSK3B CDH2 TSLIG3A APH1A PSEN2 MTM1 PLPP1 MYO9A PIF1 CASP9 TGIF2 GGPS1 STXBP2 CRIM1 KIF11 G3BP1 ABHD11 THOP1 PDPN PSMC2 POU2F1 PDCL SNAPC3 FGFR1 CBX5 PIP4P1 ZSCAN2 ICMT DHRS3 UQCR10 ZFP36L1 SFRP1 TLE2 TMEM160 SRSF7 CACHD1 HSD17B12 CLIC4 PIH1D1 C1orf54 VCAN HUWE1 MRPL43 ARHGAP1 CDK16 FRAT2 RBBP9 SKIL ARIH1 RBPMS ALPL SUFU OBI1 OBSL1

Column: onc2016427x13.xlsx-Stem_cell-like_signatures-Unnamed_5
Caption: Click here for additional data file
Genes (177): TIMM23 ORC1 SMARCAD1 TMEM170A ZFP36L1 DPPA4 SFRP1 DUSP6 POLR3G CSRNP2 BUB1B SULF1 FEZ1 WDR36 NUCKS1 COMMD3 LRAT GTPBP3 PTPN2 ATP6V1G1 DPYSL3 MLLT10 ZIC3 PDCL CDK17 ZIC1 CDYL VPS52 TSC22D1 TCF20 H2AJ ANKRD1 AASDH ATAD2 OGA KDR TALDO1 RBM22 RPS3A COL12A1 BAMBI KAT6A HMG20A PPP2R1B KANK1 CDC7 RPS18 FOXO1 DTNA TAL1 KLF5 TAF12 OBI1 ROR1 RIF1 SPRED1 ZIC2 TRIM22 CRIPTO ADD3 RIC8B POU5F1 ENPP2 THBS2 TCF7L1 SKIL SOX2 KIAA1143 PNISR SPAG9 ICMT FGFR1 USP44 DPYSL2 BUB3 IRX2 CAVIN3 TNC IER5L B3GALT4 BMP7 EPHA1 GNPTAB LEFTY2 JUP TLE3 SGMS1 PARG DHRS3 CA2 STAT3 TNRC6A DPH6 KLHL5 REST SET CA4 PLPP1 PRPF38A EXOSC9 CABLES1 UBR5 PRR11 CDC14B CAPZA2 NAALAD2 PPP2R3A LRRN1 PHF8 UBE2D3 RAD54B YJU2 KIF15 JARID2 JADE1 LINGO1 COMMD7 CCN2 GNG10 SFRP2 OBSL1 HHEX EOMES SMIM3 NANOG CACNA2D1 SNRPN CPT1A ANO8 TBL1XR1 SALL1 RESF1 GRHL2 JPT1 UFM1 LRFN3 FUS FRAT2 ZEB2 FZD10 RAB5A MSC NEBL USP7 LHPP GJA1 TRIM24 LARGE1 NFE2L3 TOP2A FBXW11 SRSF4 IFI16 SLC44A1 ARID1B MTM1 DHDDS KATNBL1 PRDM14 OLFML3 HAS2 CDK14 PIPOX SKA2 KCNN2 RASGRF2 MED12 FGF2 HESX1 DUSP12 URM1 RNF24 LAMA4 KDM3A FGFR2 DKK1 MAN2C1
